Paper: PMC10225688
Gene lists read by software from the paper's tables and supplementary files (Rummagene). Names were converted to human gene symbols, whatever the organism studied; row order is not kept.

Column: Table_1.DOCX-2-C1
Caption: their parents in the PPR and aged between 18 and 24 years. The questionnaire (**Appendix 1**)  Survey questionnaire  Click here for additional data file
Genes (8): C7, C12orf57, C6, C5, C3, C2, C4A, C9
